Paper: PMC10354243
Source: Rummagene, which extracts columns of genes from supplementary tables. Genes are given as human symbols even where the study used another organism, and not in the table's order.

Column: fneur-14-1223996.pdf-2-Unnamed_0
Genes (15): SELENBP1 PI3 GRN HLA-DRB1 APOBEC3C ATP6V0C LAT PRDX6 ATP5F1D TIMP1 CTSD SLC25A39 HLA-DQB1 HLA-DPB1 NDUFA3

Column: Table_1.doc-0-Gene_symbol
Caption: control samples, comprising 33 upregulated DEGs and six downregulated DEGs in the BPPV group (**Supplementary Figure 1A**)  Click here for additional data file
Genes (39): CCDC6 MPDU1 SELENBP1 HLA-DPB1 APOBEC3C LYSMD2 H2BC14 LAT PRELID1 BANF1 NRM RRM2B TIMP1 SLC6A8 FHL3 KRTCAP2 PI3 NDUFA3 HLA-DRB1 ATP6V0C PRDX6 WBP2 FAM117A ALG3 HNRNPA2B1 GLMP PGRMC2 SHISA4 PSMF1 HLA-DQB1 TMCC1 SLC25A39 RNASE2 DPM2 TMEM154 CTSD GRN ATP5F1D TMEM109
